Paper: PMC13760473 (part 2 of 2)
Gene lists read by software from the paper's tables and supplementary files (Rummagene). Names were converted to human gene symbols, whatever the organism studied; row order is not kept.

Column: mmc2.xlsx-Table_S17-Unnamed_1
Genes (103): TTC24 ZNF652 LIPM MAN2B2 ADAP1 RCAN3 PITX2 ISL2 PDIK1L AGR2 PKIB KLF5 FEV EYA2 TSTD2 MINDY4B CBLB CILK1 SLC24A5 PARVA ERGIC2 CD24 EPB41 LRIG1 ITIH5 PDE1C GATA2 ADAMTS18 GRHL2 HEXA LLGL2 SLC10A7 GBGT1 BCO2 DSC1 CLDN3 AUTS2 RALGAPA2 PITX1 CCNL1 DACH1 SMAD3 C1GALT1C1 CGA EYA4 TLR5 PAWR DMBX1 SCNN1A NIPAL2 ZDHHC15 UBP1 POPDC3 TMPRSS13 RFX6 PAX6 PHF19 DACH2 CDCP2 FHL3 CHST9 CHMP4C KLHL14 SLC16A9 AVPR1A ARHGEF5 STRA6 GYG2 EPHA1 ALDH1A3 SMAD7 MEIS2 CHGA MYOF TEP1 PDLIM5 DUSP18 TRPM6 AVPR1B ATF7IP LRRC56 CCDC3 SACK1F ZNF185 INSM1 ARHGEF28 RAB3C PRKD1 EML5 KCTD12 DUSP28 NPBWR2 FCRL3 UAP1L1 TENT5C TTC8 ELAPOR1 EYA1 RAB11A HYDIN GRB7 RAB10 LRRK2

Column: mmc2.xlsx-Table_S18-Unnamed_1
Genes (1701): BCAS2 NSUN2 KBTBD12 WFS1 PIWIL1 TRIP4 SFXN4 CENPF DCLK2 TRNAU1AP TAX1BP3 GCC1 MEA1 POU3F1 WASF2 MRPS25 SNX8 MOB2 TM4SF18 HAPLN3 NCAPG2 NANS KANSL2 SMARCB1 MRPL12 UBALD2 NAA60 BCDIN3D GDF9 SNRNP48 SENP1 LRP2 RAB5B PPIH CAVIN1 PRSS23 CENPP KAT5 SDHAF2 MAD2L1 CASTOR1 HEMK1 BRCA1 ASNSD1 P2RY2 AGTR2 CNDP2 PDLIM7 CDHR1 HSPA14 CEP44 ALKBH8 CHCHD7 CA7 SIRT4 A2ML1 CENPN KCNMB4 ZMAT1 OLFML2B GTPBP8 KLF4 TMEM119 NET1 TTC4 PARD6G UGT8 GNGT1 DNASE1L2 INIP CHRAC1 SNAI2 MAD2L1BP DUT FARSA PLEKHG4 TMEM198 RIOX2 HIKESHI ASH2L SLC25A42 LYRM4 HENMT1 ESCO2 METTL5 IER5L PYROXD1 POLR2E RNF216 DVL3 SQSTM1 GAPDH POMT2 PPIL3 ZBTB8A GEMIN4 C1QTNF12 SDAD1 CCT6A RTRAF CTPS1 FBXO21 TRAIP FSHR SNU13 FBXO25 BUB1B E2F1 RASA1 TMED6 ERLIN2 TP73 ORC1 DAZAP1 SZT2 CENPL PRIM2 OSR2 NBL1 CHMP7 ARG2 RNF145 FAM110C XPNPEP3 FANCE MS4A12 INTS6 DMBT1 PTGFRN PGAP2 ICMT BRAP ASCC2 IRAG2 CSTF2 DOHH EIF4EBP2 PXMP4 HMMR BCS1L TNFSF10 PIK3AP1 REXO2 MED24 MTA3 SNX11 PHETA1 ATL2 SIDT1 TCFL5 SCAMP2 EMILIN3 RAB32 MEPCE UBE3D E2F8 NPC1 ARNT TSNARE1 MRPL37 RBM18 SYDE1 TP63 DDX43 ZP3 TM7SF3 CNOT10 KIF20B SNX3 MYCBP AKR1B1 SCYL3 LFNG GALNT14 CUBN WDR81 WNT16 FEM1B SOX17 DNAJC9 MRC2 MCMBP KBTBD8 RBM44 SMYD4 NUP98 BRCC3 NOBOX MCIDAS GID4 GLUL PLK4 RBCK1 FANCL TNFSF15 COQ5 INTS12 ZNF408 NID2 IL9R DDX31 STK25 FBXO46 TTLL4 ADAMTS7 ANKRD33 VAMP7 NSUN3 TRIM35 ZCCHC10 SNAI1 TERF2 DNAJC21 RPA1 ACTN4 HMG20B POLR1F RANBP10 MRTO4 SETDB1 USH2A LRATD2 EMC8 APEH SCUBE3 HEPH ASF1A WRNIP1 MTG2 TMEM126A SLBP MYO10 DAB2 METTL13 HAT1 FHIP1B MKRN1 AP1G1 CEP76 DPF3 PHETA2 SERPINH1 SH3TC1 GNL2 DTX2 MICAL2 RBM38 DHODH NME3 PPM1G DKC1 DCP2 TLCD5 SF3A1 HS3ST1 RAD54L CEP192 TGFBR2 MRPL42 PLEK SGF29 CEP57 PEX16 SNRNP40 CA9 GATA4 VWA2 AMHR2 GSTCD GRAMD1C DOK1 GPR83 BMP2 SRD5A3 RNF126 CDC6 EGFL7 TRAF6 SH3BGRL3 TBC1D20 MELK TEC SINHCAF B3GNT7 RFC3 MAP1LC3C MUL1 AEN KCNQ4 DDX21 TBC1D13 NTMT1 AFG2B PKP1 BOC METTL25B TMEM177 PHF5A MAP2K2 SCN5A PRKAB2 TTC28 MRPL50 TENT5A FOXN2 TRIT1 BRPF1 HDAC3 MTERF3 PDSS1 PTPN14 PRELID1 KLHDC3 SYVN1 EIF2B5 PLK3 CENPI TDRD1 ARMC7 SNRPA1 SLC12A9 CCNJL RIF1 NECAP2 TRAM2 MRPL47 POLR1E ZAR1 CPTP SLC22A31 MOB3A C1QTNF1 CDC34 CFAP74 ARRDC1 SYCP2L VPS29 SSNA1 ATPSCKMT WWP2 NTMT2 BORCS7 NAE1 H2AC21 ATP13A1 PGGT1B INTS3 ARHGAP20 UNG GMNN NCDN GLA RLF CREB3 UHRF1 RAB35 CPOX CCM2 MGME1 VPS26A COLGALT2 UTP4 CECR2 PARM1 SSRP1 SGO1 THAP7 SLC47A2 PDCD2L PF4 PCNA GRID2IP EARS2 RAD52 TDRD9 POC5 GCNT2 GAS2L3 ERI1 DKK1 MPO EDC3 MED7 REXO1 PYCR2 PMEL DSN1 NOP58 CLASRP GEN1 KIF20A TRIM33 SCYL1 RAD51 DYNLL1 SEMA7A APBA3 MTMR12 INS DPM2 FBXO15 SMIM7 TBXAS1 REM1 TOE1 SH2B3 PTTG1 SPAG16 NDUFA8 FBXO5 NOL7 ECT2 HSD17B2 COQ8A NCAPH ALG3 CCDC102A TAGLN PITRM1 MRPS18C NIPA2 VPS33B MVK MXD3 UBE2O PSMD9 MAIP1 FIGNL1 CLTA EOMES PYGO1 EEIG2 DNTTIP1 ZDHHC18 BCL2L1 PRR11 PIWIL2 BCAP29 CHMP6 PAGR1 CTDNEP1 CCDC51 MED8 DNAJC14 RIOX1 HSPB2 MRNIP RBM7 TMEM130 SIRT6 MRPL19 DEPDC7 PHOSPHO2 TMEM14C ACSF3 NAIF1 LYPLA2 AURKAIP1 NUP93 DBF4B BUD23 WDR27 TRABD ALG13 GDPD2 OARD1 NOL6 PTRH2 SURF1 ASZ1 PUM3 SSH2 MED28 TRAP1 PDF ASB13 ATG101 DUSP11 APH1A WDHD1 HPRT1 ACTR5 SMPD4 RBP3 MRPL45 MC2R TSEN54 MCM2 MGAT4B TMLHE XXYLT1 NUP35 COL2A1 SOCS1 GMFB NOTCH2 UTP20 TADA1 FAM114A1 DDX11 RRP36 RNF26 ADAD1 SPC25 SGO2 BCL10 GPR137C MTFR1L TMPRSS5 CFAP97 PSMG4 WDR77 TIRAP CCDC77 TICRR RASSF6 POLR2H CSRP1 GET4 RBBP7 PRPSAP1 WBP2 BRDT TMEM69 FOXA3 EIF3I NAT9 KIF14 PICALM UTP14A ROR1 ANGEL2 VIPAS39 MRPS33 GRIP2 SLC66A1 MRPL16 WBP11 CDC25A IQGAP1 TOPORS STK31 RPS19BP1 EZH2 DCLRE1A NEK2 P4HA2 PGC TXN PIGO TBXT LRR1 NEMP1 CWC15 CCNA1 NOA1 ARFGAP2 BLMH MYPN FANCF SLC25A44 SGK2 MIS12 SNX17 MTHFD2 SMOC2 ADAM9 B4GALT7 FZD2 RPA2 WDR43 PNKD PABPC4 GYS1 SLC6A5 MYH7B DAG1 SMPDL3B PPP1CA SLC29A3 PHB1 SLC35A4 DYNLT2 TMED10 EXOSC1 ALKBH2 VLDLR CDKN3 AMDHD2 SOX3 UCKL1 MYO1H TMEM184A CCDC71L DOK7 RCC1L TNFSF11 PARL ZBBX SUV39H1 MCPH1 CDC20 DDX28 CRNN PBK METAP1 MCM5 ALAS1 CD55 IBA57 VTI1B PYGO2 DNAJC18 HDGF MON1A PATL2 HRAS PSMD3 ASAP1 PCLAF FIBIN SLC19A2 EME1 KXD1 PDCD10 DCUN1D5 MYBPH MRM3 CARHSP1 PPRC1 NOL12 MAP3K21 CPN2 NUTF2 ZP4 FBXO32 SCEL DUS2 PLEKHF1 SMAP2 ARIH2 GCNA PRMT9 TUBB6 EIF2B4 BOK POLB CHAF1A SLC35F6 SLC15A5 COPS7B DERL2 TTC27 CDCA3 MRPS28 GNB1L NOP16 CSNK2A2 UBE2J2 B3GNT4 PRR18 ZFAND2B GRIN2C FAM163A COX10 EDN1 KCMF1 B3GNT5 URB2 CDC45 TBP FAM78B TFAP2B POC1A KDM5B WDTC1 PSMD13 ZC3HC1 TDRD7 TAF5L EIF4E2 USP40 ALG9 LONP1 ZNF217 DIMT1 GNPDA2 ESPL1 DPH7 SUCO MARCKSL1 IGF2R KLHDC4 FOXM1 NRAS ANKZF1 LSM4 AMH CHERP ATOH7 ARID3B MRPL17 FANCD2 NEIL3 MAK PNLDC1 MAD1L1 SLC35C1 DEPDC1 WDR72 KIFC1 RBPMS VPS16 PEF1 PHACTR4 LAMC1 JADE1 TUBA3C UNC5C EXOSC8 NOP2 MASTL NEU2 POLRMT PDGFRB PSMB3 VAMP3 LTBP1 CCNA2 FOXL2 DNAAF6 FGF20 DAP3 SDC4 NSMCE4A PUS3 NHP2 ADCY9 KDF1 CAPN5 CDK1 AXDND1 DDX20 SEBOX NSDHL ARFRP1 DTL PIGN RMP64 SLC25A39 ITGB3 INTS7 TERF1 HTRA2 EXOSC3 PSMA7 BLOC1S4 MRPL10 LONRF1 SLC2A11 MCTP2 RAVER2 GRXCR2 LRRC71 TARS1 LRRC28 PABPN1 PLEKHF2 NRTN OGFOD3 TRAF7 PALD1 ATG16L1 EMCN CPAMD8 DENND2D MPZL2 DEF8 PWP1 HOXA6 RAB34 CDT1 TMEM39B MEP1A SALL4 GINS1 PPBP TVP23B SNX33 PDZD11 PASK CEP85 COLGALT1 NUP88 VPS72 PKN2 CDK12 ZBTB45 BAG4 ADAMTS17 RAD23A MRPS30 CDC27 DOLPP1 APCDD1L PLAC8 STX8 ZDHHC7 LLGL1 ISCA2 ASB8 FGL1 TPRN MXRA8 RBMX2 RAD17 AURKA BICC1 POLDIP2 HOXC8 ARPC5L ZBTB17 ID1 SF3B3 PAX3 WDR91 IRF4 NLE1 ERVW-1 SPSB3 HSD17B7 ARHGEF39 CENPC TAF11 MXRA7 ANKRD27 CAST DLC1 PPP1R36 PPL STN1 CHTF8 TEX30 NCAPH2 MRPL18 CYP26A1 TRABD2B FAM117A TSR1 STT3A CCNI GTF3C6 PIAS4 H1-8 HOXA7 PAXX METTL18 NAA10 STIMATE R3HDM4 CENPH VPS25 HOOK2 MRPL44 TAB1 PLK1 GRAMD2A IL12A TNFAIP3 NDUFAF5 ACTB MFNG RRM2 LHCGR TRIP13 SLC16A4 AP5Z1 SPHK1 MMGT1 NUP85 LSM3 RANBP2 TC2N PDLIM1 DPP9 ASPN HERPUD2 C1QBP FBXW5 FGF8 RAP2A FAF2 RPUSD4 MIEF2 LAP3 CEP63 SF3A2 DEDD RRAGA RPP25L SESN2 RGP1 RIOK2 GPSM1 AMOTL2 ADAR BIRC5 UCK2 MBD4 MEIG1 EMG1 ZNF276 MRPS22 RAB5C ACOT12 FDFT1 CENPU TLN1 NOL9 UTP23 KIF6 ZNF513 UBALD1 CDK9 RAD18 EMC1 TACC3 HES1 POLE TMEM62 PTTG1IP NKIRAS1 NBEAL2 UTP6 FARP2 MAEL LHX4 NOB1 B4GALT2 MARCHF2 THYN1 CHTF18 MLST8 LARP6 MED20 ABHD17A CMKLR2 RRP7A SHC4 COG8 SLC25A15 ST7L MYBL2 RTTN SLC4A1AP TRUB2 ANKLE1 FAM234A PLEKHA2 PSMB2 LNX2 NDE1 ADAMTS20 MAD2L2 NUF2 CPSF4 HES6 FILIP1L BLM PXN KPNA2 PKP2 HASPIN SNRPF ARHGAP6 MRPS34 STAG3 ASB12 SNX1 GRAMD2B PDE1A SLC27A6 HAUS1 AIFM1 CNOT2 RFLNB FDXR MEI4 DEPDC5 TMEM192 ZMYND19 EPHA2 FGF16 FCF1 UBIAD1 BNC1 MB TENT4A RETREG3 TAF1A RRP8 AAAS INCENP NUFIP1 KNL1 MRPL21 CCDC78 HPS1 AGRN IPO11 ST3GAL4 MEIOC YAP1 ULK4 H2AX POM121 HINFP GTF2A1L RAB3IL1 PDE12 PSTK ERAL1 ILK SGSM3 FAM53A ARSG TDRD12 APRT SFR1 STK35 TYW3 PACSIN3 MRPL13 PIK3IP1 ERLIN1 FASTK CINP SHCBP1 GRHL1 SNF8 SIVA1 CCDC14 SLC26A11 NUP160 PIF1 CHEK2 RPP30 PRC1 LSM10 THAP4 EXO1 MYCL EMB KIF18B MFSD12 B4GALT4 NIFK DNTT GUK1 SPTSSB IRF6 PDCD2 TADA2B BCORL1 CIAO2A BMP15 WDR25 FAAP24 TAF10 FLNA CCNB2 RNF24 KCNK17 TSG101 C1QTNF2 SLAIN2 COL4A3 NGFR CLCN7 UTP18 RSL1D1 LRP3 WNT6 CHEK1 RFXANK LTA4H AAMP FNDC7 NIP7 CEP112 CKAP2L CACTIN RAD9A CD82 RNF25 SYNJ2 FEN1 TRB ALG14 RGS11 PRDM2 GCM2 ANAPC1 TOR1A ZNF316 TLE2 SRPX2 FASTKD5 POC1B PHF13 CD9 EHD3 DUSP14 TBC1D10A E2F2 B4GALT3 SLC25A48 TBX4 PLAA MRPS10 UBXN6 TBC1D22B POLR2D LMCD1 SMO POLR1B SLC36A1 CBR4 RALGPS1 GTF2E1 PRPF38A TFAM CALHM4 HJURP CENPT CDK2 PIM1 TUBA1C RITA1 PHF10 SERINC4 ZNF592 SNRPD1 MYO5B SPIRE1 EFTUD2 MRPS35 CCNE2 TDRD6 MCM10 MYO3A TBC1D7 PIEZO1 XRCC3 TGDS ESRP1 NDUFS1 SUPV3L1 RER1 AMBRA1 NXN TSC22D4 BORA USP37 RFC4 LAMA1 FANCA MKLN1 DUSP1 ZAR1L TPCN2 EIF4ENIF1 ABCA13 AMOTL1 LSP1 TAF1C POLR2J YARS2 LPAR2 AGFG1 ARF6 IFFO1 FASTKD4 RBPMS2 CCDC25 MISP SLC15A1 ZRANB3 HABP4 PLA2G15 UHMK1 GABPB2 TRIM41 GATAD1 CCDC175 SPAG5 CPAP TYMS PKDCC ERMP1 PWWP2B EIF3B MTBP GLCE CALR TSR3 GEMIN2 ATRIP WFIKKN1 PEX12 BLTP2 NCAPD2 NANOG SAP30 MYBL1 EMX2 SCO1 CENPK UTP15 UBFD1 KNSTRN GDAP2 FGD5 ACTL6A DNMBP REEP4 NAGLU MARK2 CDC42SE1 MED26 MPG TIMM22 KPNA6 SPDYA WRAP73 PPOX MYL9 SNRPG CSNK1G1 OSTN PLIN3 KRT14 LPAR4 INF2 HSF1 N4BP1 DTX4 RRAS2 SAV1 NUBP2 NPEPL1 MRPL35 CAPRIN2 STARD3 WNT4 NOM1 TCEANC2 TIPRL CBX4 GTPBP4 GINS4 EIF4E WT1 FANCG KLHL7 GNGT2 PES1 TXN2 WDR12 NEIL2 CENPM MED22 DTD2 CDCA2 BYSL HOXB3 S1PR2 SLC45A3 PSAP ATPAF2 RANGAP1 KIF2C HSF2BP UNC13A MLIP KNTC1 SPTLC2 ZDHHC16 THUMPD1 RNF17 KDELR3 NOP53 IFITM3 BCR AREG TMBIM1 GPATCH3 ARHGAP29 PSMC3IP LPL ALG8 GLDN NAA50 RNF224 FHDC1 NUP214 CCDC174 HARBI1 CDK7 ING2 FNDC1 SLC38A12 BTG4 SUMO1 SPSB1 ORC2 TOGARAM1 CFAP221 TNNI3K SETD9 RPP14 PELO CCNE1 LMNB1 RAB31 DIAPH3 DHX57 DEPDC1B TPH2 SLC22A3 VANGL1 TDRD5 TEX10 SEC11A DLGAP5 ARHGAP40 PLS1 OSER1 COQ3 RRS1 GJC1 AK2 ZSWIM1 POLR1C KCTD10 LIMD1 STXBP4 PSMA5 E2F7 LYPLAL1 PSMA6 CRB2 RUBCNL SNX5 ENTPD4 PGAP3 INO80B QRICH1 NCAPG CCNJ CLTRN ZUP1 HMOX2 GTF3C2 SUFU RBM48 JDP2 VRTN HIF3A GCM1 MRPL39 PNPLA7 BANK1 FANCI FLCN ZBTB46 COLEC10 CNNM2 DDX49 NEURL1B SFRP5 OSBPL11 MRPL54 SOAT1 CNOT9 SURF2 ELP6 PTPA ZNF7 GMCL1 EXOSC7 IGF2BP1 ERRFI1 LIG1 SKA3 DDX51 ZW10 MRPL1 ARHGAP8 LRRC47 KRT19 SRRD PA2G4 CRLF3 FANCC GRTP1 TRPV6 SPATA2L POLA2 PLPP2 WSB2 RALB XKR8 SNX30 ATP23 MAB21L4 ELAC2 WDR45B AP4B1 CKS2 KATNA1 TMEM171 DAZL HPS6 HPF1 ANAPC10 FOLR1 ZMAT5 MRC1 RCC1 GALNT11 TDRD15 VSX2 CALHM5 MIEF1 PAPOLG HELLS TNN KIF23 ZNF511 RAB19 GSS GTSE1 WDR18 ATP2C2 EXD1 LCMT1 TBPL2 WEE2 STIL PHPT1 NANP DHRS7B ITGA9 TWNK COL28A1 GGA2 FANCB LRRCC1 OTUD3 CRYBG1 AARS2 HDHD3 H2AZ1 ERCC6L OSBP HMBS ATF7 NUSAP1 UBOX5 NDC1 MIS18BP1 ANP32B HPS5 VRK1 P3H2 PPCS BAK1 TSC22D2 IMP4 TGIF2 NUS1 ARAP2 BPIFC HYLS1 GJA4 SAR1A SAPCD2 STKLD1 LSM14B TK1 RHBDF2 TERT KIF18A PTCD3 KPNA1 WDFY4 EHD2 PRPF4 NHEJ1 TPTE2 TSPAN10 TYSND1 NSUN4 ZP2 SVIL USP43 TEDC1 NASP CEP41 RTEL1 STRIP2 MICALL2 ABCB9 FKBP15 SLC38A11 ABCF2 STXBP3 SMIM11 CPEB1 CLSPN MPDZ CDR2 CCNT1 RDH12 TIPIN SMC1B SYPL1 MYOZ1 CHMP1A EML3 NOS1AP NAA30 CCNB3 CLDN16 GSTO1 CCDC71 HUS1 CD164L2 DPH2 DHX33 DNA2 LBH ADAMTS14 SHISA2 RAB24 OSR1 NATD1 SASS6 ZPLD1 MINDY1 CPXM1 FBXO43 FADS1 RNF122 SEMA4D EXOSC5 NLK POFUT1 TFAP2C CLNS1A MED16 EED STON1 HVCN1 SLC68A1 TPO DES NDC80 KLF5 MUTYH KMT5C PRIM1 KLF7 GRK6 NR2C2AP ERI2 KIF24 MOS MEIKIN CHPF2 DNAJC11 MTFR2 TMEM11 ENSA MNX1 CCNO SRPRB TMCO1 MRPL24 FRMD6 SRF BARD1 LMF2 TRIOBP LMOD1 GPAT2 CCDC15 SPINK5 SNRPC MTFMT FKBP3 OGG1 TAF4B CDON BTC MRPL46 AIMP2 NCAPD3 THOC5 NMNAT3 ARRDC4 PPP1R12B GINS2 PRKAB1 ELOA POLR3E PTPMT1 FKBP6 ACCS DGAT2 CIAPIN1 FLII DHX40 MRPL40 P3H4 CKAP2 AP5M1 SPATA22 RFWD3 DONSON SLC25A28 LRRC34 POLE2 SSH1 SYT5 TRUB1 PPARD DCLRE1B RPAIN RBL1 HIP1 UBXN2A TMEM259 PLEKHJ1 UBE2C TOMM34 RUMY1 MCRS1 TTK MMS19 ABLIM1 NSUN5 CACUL1 NECTIN3 PAX9 SAE1 BUB3 RHOC HYAL2 LRRC41 TRIM71 ALKAL1 LZTS1 ADAM19 LAMB1 RACGAP1 NAA15 HAUS3 CENPW PARPBP ENTPD1 EMILIN2 NKX6-3 CHPF KIF4A CDV3 MRM1 MYLK DNMT3B KIF11 CDH23 TNXB DNAAF5 TNFSF13B SMAD7 PHC2 TRIM69 RAN MAFG WDR76 POLR2I ORC6 ZBTB48 ELOVL1 DSCC1 TPD52L2 SAT1 RAPGEF3 PPM1J PIGR

Column: mmc2.xlsx-Table_S19-Unnamed_1
Genes (371): C1QA NT5DC1 ILF2 MAN1A1 TMT1A ZMAT3 MAGI3 ABCC1 PIK3R4 MRPS17 EXOC3L4 TTLL11 NUDT5 CFP CBX1 ALDH3B1 C8G MLLT1 POLR2B ETFA SULT1C2 FAM20A ABCC2 SLC38A3 PGLYRP2 IL1RAP NAA20 FAH FTCD PAF1 FOXA2 SLC67A1 EDNRB SCN4A CD36 MAP4K5 SULT6B1 FAM32A ARIH1 EPO UGT2A2 GPLD1 CYP2J2 PSPC1 FARSB PRRG3 EPHX1 PLA2G12B FBP1 VNN2 BAP1 PRKG1 GYS2 TINAG C1S SDR16C5 PRF1 GSTM2 MGST1 CDH1 RDH16 ONECUT2 AAGAB MASP1 GSTZ1 SERPINF2 PSMC1 RDH12 ZFP64 CPSF6 A1CF PDE7A BBS4 MRPS23 MED21 CRYZ SLC60A2 GCGR C1QB ASPDH HJV TSPAN3 KHK NR1I3 AMER1 ADRA1B CDA F9 C1orf116 UGT1A9 INHBC DNAJC22 NTSR1 C1R ZSWIM8 CCT5 ITIH3 RNF123 XPNPEP2 SLC37A4 RIDA TIMD4 RBMX KLB GPR37 HNF4G PROZ FABP1 KLHL28 FETUB NFIL3 P2RY4 CTH BPHL CFI PRPF6 ANG PCK2 CAT WLS AKR7A2 A2ML1 IGFBP4 ANPEP HGFAC SLCO1C1 TMPRSS6 MTOR F2 TMEM123 SERPINC1 PFKFB1 MN1 ZNF207 TM4SF1 ELOVL6 HPGD GPRC5A G6PD GSTT1 MLXIPL MC5R PAICS VTN IYD SEC14L2 PRR15L PPAT ACAA2 F7 U2AF1 STEAP3 EBF3 PALB2 WBP1L ACOX2 C2 COQ2 PLA1A ENTPD8 AGXT SORD ACSM3 SERPINA1 CFH NDUFAF7 ADHFE1 HSD3B7 PURB RNF111 DMGDH TXNDC15 ITIH2 TUBGCP2 STAB2 SLC38A4 ARPC1A SRI BCAS3 DMBT1 AMDHD1 SLC23A1 F13B HAO2 GNL3L KCTD2 RAB23 HGD CCDC117 GRK2 NR0B2 PPARA HHEX CREB3L3 LCP1 SLC35H1 TMEM63C PGRMC1 TF DPYS MED31 TMEM82 NT5C2 EPHX2 KIAA1549 NOS1AP UPB1 ALDH1A1 NAMPT OIT3 GATAD2B SERPIND1 SLC7A11 GK MESD AMBP LOC102724560 TMEM97 CHRNB1 SLC35B4 ZDHHC9 MBL2 CSNK1A1 SLC22A2 RBP4 STC2 PON2 CSNK1E HMGCS2 FZD5 C8B PRPS2 DRC4 GART NIPSNAP1 HNF1B ABCB11 GC BHMT FAAH TTPA HSD17B11 CHDH ACADL UBXN10 CFB HNF1A TST BBOX1 TM6SF2 GTF3C1 GRHPR FFAR4 MAT1A RAB43 CLEC4M TTC36 TAT CLDN15 LEPROTL1 NR2F6 ADCY3 FOLR1 FXYD1 NFIB APOH RYR1 CPB2 HABP2 BRPF3 F11 ZNRF2 EMC7 ADH1A ADK CYB5A PTGR1 PRRT1B PLG STX6 MRC1 HCK TP53BP2 FOXA1 SLC30A10 FCRL3 KNG1 PBLD LUC7L NIPSNAP3A RPS27L PRPSAP2 PPM1H C4A PSMA4 VPS11 RGMB TMEM64 IL15 SIGIRR PKD1 PIPOX EML1 STEAP4 UGT1A5 C3 DHRS4 MASP2 BMP10 ZBTB24 DGAT2 AFMID INSIG1 MADCAM1 SLCO4A1 PAH AADAC C1QC F10 GCDH DHX30 NME4 CYP4V2 RNF19A LMBR1 PIGR TSC2 PROC SPR GHR HMOX1 ALB GGA3 PSPH CASP8 MED30 TM4SF4 MARCO FAN1 GPR179 CYP7B1 ALDH8A1 SLC51A RGN CYSLTR2 CYP4F22 MSMB SPP2 F5 NR1H4 IFFO2 SPINK4 APCS SCP2 PPIA SMYD2 KLHL11 CYB5R2 ALDH6A1 IGFALS SDS SLC27A2 ACKR5 ABHD14B MOCS1 EIF2B3 CHD6 MAMDC4 CDK10 TCERG1 SLC39A3
